Paper: PMC9873961
Gene lists read by software from the paper's tables and supplementary files (Rummagene). Names were converted to human gene symbols, whatever the organism studied; row order is not kept.

Column: fbioe-10-1057199.nxml--Gene
Caption: employed to evaluate chondrogenic differentiation. The primers used in our study are shown in **Table 1**  Primer sequences for RT-PCRCOL1A2Reverse primerCOL2A1SOX9RUNX2ACANMMP13COL10A1GAPDH
Genes (8): COL10A1 MMP13 COL1A2 RUNX2 GAPDH SOX9 ACAN COL2A1
